Paper: PMC7948368
Gene lists read by software from the paper's tables and supplementary files (Rummagene). Names were converted to human gene symbols, whatever the organism studied; row order is not kept.

Column: 13075_2021_Article_2451.nxml--Gene
Caption: minor difference in the mean baseline DAS28 (good-responders, mean = 6.27; non-responders, mean = 5.**3**)  Transcripts validated in adalimumab good-responders by real-time quantitative polymerase chain reaction (RT-QPCR)LIN7ACREB5ENTPD1ITGB7HLA-DMAIL6RSLC8A1IL1BHLA-DOBMGAMTRAF5AESE2F5ZFYVE16HLA-DOATLR8STAP1
Genes (17): HLA-DMA STAP1 TRAF5 MGAM IL1B E2F5 HLA-DOA TLE5 ZFYVE16 LIN7A HLA-DOB TLR8 IL6R SLC8A1 CREB5 ITGB7 ENTPD1
